Paper: PMC9264634
Gene lists read by software from the paper's tables and supplementary files (Rummagene). Names were converted to human gene symbols, whatever the organism studied; row order is not kept.

Column: 13059_2022_Article_2713.nxml--Protein
Caption: families. We noticed that a disproportionately large number of methyl-plus TFs belong to the C**2**  TFs with methyl-plus and mixed-effect methyl-binding preferences, as inferred by JAMS using in vivo data. For mixed-effect TFs, both the position at which a positive methylation effect was observed as well as the position with a negative methylation effect are indicated. See Additional file 1: Fig S8 for motif logosPositiveCEBPBSCRT1CEBPGZBTB33 (KAISO)TCF7ZKSCAN1ZNF793ZNF141ZNF320ZNF605ZNF479ZNF490ZNF506ZNF417NR2F2TFAP4SP1USF1USF2NFYB
Genes (19): CEBPB CEBPG NFYB NR2F2 SCRT1 SP1 TCF7 TFAP4 USF1 USF2 ZKSCAN1 ZNF141 ZNF320 ZNF417 ZNF479 ZNF490 ZNF506 ZNF605 ZNF793

Column: 13059_2022_2713_MOESM2_ESM.xlsx-Table_S1-Unnamed_5
Caption: data for a wide range of TFs. We collected and uniformly processed data from **2**  Additional file 2: Table S1. ChIP-seq datasets analyzed in this study
Genes (597): AHR ARID5B ARNT ATF1 ATF2 ATF3 ATF4 ATF6 BACH1 BATF BCL11A BCL11B BCL6 BCL6B BHLHE40 BMAL1 CDC5L CEBPA CEBPB CEBPD CEBPG CREB1 CREB3 CREB3L1 CREB5 CREM CTCF CTCFL CUX1 DBP DLX6 E2F1 E2F2 E2F4 E2F5 E2F6 E2F7 E2F8 E4F1 EBF1 EGR1 EGR2 EGR3 ELF1 ELF4 ELK1 ESRRA ETS1 ETS2 ETV1 ETV4 ETV5 ETV6 FEZF1 FOS FOSL1 FOSL2 FOXA1 FOXA2 FOXA3 FOXJ2 FOXJ3 FOXK1 FOXK2 FOXO1 FOXP4 GABPA GATA1 GATA2 GATA4 GFI1 GFI1B GLI2 GLI4 GLIS1 GMEB1 GMEB2 GTF3A HES1 HHEX HIC1 HINFP HLF HMBOX1 HMG20A HMG20B HNF1A HNF4A HNF4G HOXA3 HOXA5 HOXD1 HSF1 HSF2 IKZF1 IKZF2 IKZF3 IRF1 IRF2 IRF3 IRF4 IRF5 IRF9 ISL2 ISX JUN JUND KLF1 KLF10 KLF11 KLF12 KLF14 KLF15 KLF16 KLF17 KLF6 KLF7 KLF8 KLF9 LBX2 LCOR LCORL LEF1 LIN54 MAFF MAFG MAFK MAX MAZ MEF2A MEF2C MEF2D MEIS2 MGA MITF MIXL1 MLX MNT MNX1 MTF1 MXD1 MXI1 MYBL2 MYC MYNN MYRF MZF1 NANOG NEUROD1 NFAT5 NFATC1 NFATC3 NFE2 NFE2L2 NFIA NFIC NFIL3 NFKB2 NFYA NFYB NFYC NKX3-1 NR1H2 NR2C1 NR2C2 NR2F1 NR2F2 NR2F6 NR3C1 NR4A1 NR5A1 NRF1 NRL ONECUT1 ONECUT2 OSR2 PATZ1 PAX5 PAX8 PBX3 PKNOX1 POU2F2 PPARG PRDM1 PRDM15 PRDM4 PRDM6 PRDM9 RARG RBAK RBPJ RELA RELB REST RFX1 RFX3 RFX5 RORA RUNX1 RUNX3 RXRA SCRT1 SCRT2 SIX1 SIX4 SIX5 SMAD3 SMAD4 SMAD5 SNAI1 SOX13 SOX5 SOX6 SP1 SP2 SP3 SP4 SP5 SREBF1 SREBF2 SRF STAT1 STAT3 STAT5A STAT5B TBP TBX2 TBX21 TBX3 TCF12 TCF3 TCF7 TCF7L2 TEAD1 TEAD2 TEAD3 TEAD4 TEF TFAP4 TFDP1 TFDP2 TFE3 TGIF2 THAP1 THAP11 THRA THRB TP53 USF1 USF2 VEZF1 WT1 XBP1 YBX1 YY1 YY2 ZBED1 ZBTB12 ZBTB14 ZBTB17 ZBTB18 ZBTB2 ZBTB20 ZBTB24 ZBTB26 ZBTB3 ZBTB33 ZBTB37 ZBTB40 ZBTB42 ZBTB43 ZBTB44 ZBTB48 ZBTB49 ZBTB6 ZBTB7B ZBTB8A ZEB1 ZFHX2 ZFP1 ZFP14 ZFP28 ZFP3 ZFP41 ZFP42 ZFP62 ZFP64 ZFP69 ZFP69B ZFP82 ZFP90 ZFP91 ZFY ZHX1 ZIC2 ZIK1 ZIM2 ZIM3 ZKSCAN1 ZKSCAN2 ZKSCAN3 ZKSCAN5 ZNF10 ZNF101 ZNF112 ZNF114 ZNF12 ZNF121 ZNF124 ZNF132 ZNF133 ZNF134 ZNF135 ZNF136 ZNF140 ZNF141 ZNF143 ZNF146 ZNF148 ZNF154 ZNF155 ZNF157 ZNF16 ZNF169 ZNF17 ZNF174 ZNF175 ZNF18 ZNF180 ZNF181 ZNF182 ZNF184 ZNF189 ZNF19 ZNF197 ZNF2 ZNF200 ZNF202 ZNF205 ZNF211 ZNF212 ZNF214 ZNF22 ZNF222 ZNF223 ZNF224 ZNF225 ZNF23 ZNF232 ZNF235 ZNF24 ZNF248 ZNF25 ZNF250 ZNF254 ZNF256 ZNF257 ZNF26 ZNF260 ZNF263 ZNF264 ZNF266 ZNF267 ZNF273 ZNF274 ZNF276 ZNF28 ZNF281 ZNF282 ZNF283 ZNF284 ZNF285 ZNF287 ZNF296 ZNF3 ZNF30 ZNF300 ZNF302 ZNF304 ZNF316 ZNF317 ZNF320 ZNF322 ZNF324 ZNF324B ZNF329 ZNF331 ZNF333 ZNF334 ZNF337 ZNF33A ZNF33B ZNF34 ZNF341 ZNF343 ZNF35 ZNF350 ZNF354A ZNF354B ZNF354C ZNF362 ZNF37A ZNF382 ZNF383 ZNF384 ZNF394 ZNF398 ZNF41 ZNF415 ZNF416 ZNF417 ZNF418 ZNF419 ZNF423 ZNF425 ZNF429 ZNF431 ZNF432 ZNF433 ZNF436 ZNF439 ZNF44 ZNF440 ZNF441 ZNF442 ZNF443 ZNF445 ZNF449 ZNF45 ZNF454 ZNF460 ZNF467 ZNF468 ZNF473 ZNF479 ZNF48 ZNF480 ZNF483 ZNF484 ZNF485 ZNF486 ZNF487 ZNF490 ZNF492 ZNF496 ZNF501 ZNF502 ZNF506 ZNF510 ZNF513 ZNF514 ZNF519 ZNF521 ZNF525 ZNF527 ZNF528 ZNF529 ZNF530 ZNF534 ZNF540 ZNF543 ZNF547 ZNF548 ZNF549 ZNF550 ZNF552 ZNF554 ZNF555 ZNF556 ZNF557 ZNF558 ZNF561 ZNF562 ZNF563 ZNF564 ZNF565 ZNF566 ZNF567 ZNF570 ZNF571 ZNF573 ZNF574 ZNF580 ZNF582 ZNF584 ZNF585A ZNF586 ZNF587 ZNF595 ZNF596 ZNF597 ZNF600 ZNF605 ZNF610 ZNF611 ZNF613 ZNF614 ZNF615 ZNF616 ZNF619 ZNF620 ZNF621 ZNF623 ZNF626 ZNF627 ZNF629 ZNF639 ZNF641 ZNF649 ZNF652 ZNF653 ZNF660 ZNF662 ZNF667 ZNF669 ZNF670 ZNF671 ZNF674 ZNF675 ZNF677 ZNF680 ZNF681 ZNF682 ZNF684 ZNF69 ZNF691 ZNF692 ZNF695 ZNF697 ZNF7 ZNF701 ZNF704 ZNF705G ZNF707 ZNF708 ZNF71 ZNF710 ZNF714 ZNF716 ZNF730 ZNF736 ZNF737 ZNF74 ZNF740 ZNF749 ZNF75D ZNF76 ZNF764 ZNF765 ZNF766 ZNF768 ZNF77 ZNF770 ZNF772 ZNF774 ZNF776 ZNF777 ZNF778 ZNF780A ZNF782 ZNF783 ZNF784 ZNF785 ZNF786 ZNF789 ZNF79 ZNF790 ZNF791 ZNF792 ZNF793 ZNF799 ZNF8 ZNF805 ZNF808 ZNF81 ZNF816 ZNF823 ZNF83 ZNF84 ZNF846 ZNF860 ZNF875 ZNF879 ZNF880 ZNF891 ZNF90 ZNF93 ZSCAN16 ZSCAN22 ZSCAN23 ZSCAN29 ZSCAN30 ZSCAN31 ZSCAN5A ZSCAN5C ZSCAN9 ZZZ3
